Source: Rummagene, which extracts columns of genes from supplementary tables. Genes are given as human symbols even where the study used another organism, and not in the table's order.

Genes (25): ADORA2A, AKT1, AKT3, CREB1, EIF4E, FGF1, FGF10, FGF2, HIF1A, HMOX1, HMOX2, HRAS, IL1B, IL6, ITGB3, MAPK9, MIF, PDGFB, PIK3CA, PRKCB, RAC1, SRC, TGFB1, TGFB2, TLR4
Column: main.pdf-5-Gene_symbol

Genes (10): AGT, BCAT1, EGF, HMGCR, MME, MTOR, NGF, RAF1, SDS, VEGFA
Column: main.pdf-6-Gene_symbol

Genes (35): ADORA2A, AGT, AKT1, AKT3, BCAT1, CREB1, EGF, EIF4E, FGF1, FGF10, FGF2, HIF1A, HMGCR, HMOX1, HMOX2, HRAS, IL1B, IL6, ITGB3, MAPK9, MIF, MME, MTOR, NGF, PDGFB, PIK3CA, PRKCB, RAC1, RAF1, SDS, SRC, TGFB1, TGFB2, TLR4, VEGFA
Column: main.nxml--Gene_symbol
Caption: crosstalk at various levels between these pathways, which might be attributed to some key molecules(**Table 3**)  Targeted Genes Linked to Molecules in these PathwaysSRCPRKCBITGB3ADORA2AAKT1RAC1TLR4IL6HIF1AMAPK9TGFB2IL1BPIK3CAPDGFBFGF1FGF2FGF10AKT3HRASMAPK14(P38)MAPK3(ERK1)MAPK8(JNK)TGFB1HMOX1HMOX2EIF4ECREB1MIFHMGCRAGTMMEEGFRAF1VEGFANGFMTORSDSBCAT1

Paper: PMC10310867
